Paper: PMC7176433
Source: Rummagene, which extracts columns of genes from supplementary tables. Genes are given as human symbols even where the study used another organism, and not in the table's order.

Column: elife-50895-supp1.xlsx-Sheet1-Gene
Caption: cause intellectual disability when mutated, and of those, nine are autosomal or X-linked dominant (**Supplementary file 1**)  Intellectual disability associations of genes with misregulated APA and differential gene expression following neuronal NUDT21 inhibition.Alternative polyadenylation (APA), Differentially expressed gene (DEG), probability of loss of function intolerance (pLI), intellectual disability (ID), Online Mendelian Inheritance in Man (OMIM), autosomal recessive (AR), autosomal dominant (AD), X-linked dominant (XLD), X-linked recessive (XLR)
Genes (168): DDA1 DLX2 DAGLA SEPHS1 NFIB MAPK1 PLXNA1 CYLD SDHA PHF20 ZNF592 WDR26 GSPT1 ATAD5 TLK1 KLHL3 AKT3 RBM17 ELFN1 RAD23B MAP4K4 CAMSAP1 IDS ST18 PREX1 KDM5A GRAMD1B SH3GLB1 ANKH OGA TPP1 PAK3 COX15 CREBRF ZBTB47 IGF1R PPP4R2 LAMC1 ATP2A2 RBPMS DDHD2 SRSF1 WWP1 MOB1A EFNB2 HNRNPA3 ATP7A NDFIP1 PTPN2 RRAS2 FZD5 SLC40A1 SLC6A6 GRB10 UBE3C TRIB2 SMARCA5 PCGF5 SYT11 PHF20L1 SLC7A7 TM9SF3 IER3IP1 CBLL1 NFATC3 SLC1A4 CSTF2 GMEB2 TMEM164 CAMSAP2 PSMC2 AP2B1 ARHGAP35 ZFX AGO1 MTMR12 EPB41L1 PBRM1 BAZ1B RAB11FIP2 USP19 RNF145 MPRIP MECP2 YIPF5 MYO5A OLFM1 LUC7L3 FOSL2 NUDT21 CD47 RPL6 PLP1 SLC44A1 STXBP5 GAPVD1 CORO1C EIF4B RFC1 ZNRF1 HIPK1 MORF4L1 XRCC5 KCMF1 ZNF516 NALF1 MAOB NPAS2 RAPGEF5 PEX3 GLS MEF2C ZEB2 WDR5 SPCS2 ECPAS COL4A5 WDFY3 PAFAH1B1 DLX1 SNX1 RYK PEX16 DPYSL3 LAMP2 ARSL SRPK2 ANO8 ANGPT1 STK38L EXOC5 MAPRE1 UBE2R2 SRGAP1 ADAM17 COL3A1 EHD1 DAB1 FBXO32 AKAP13 KIF26B NUP98 UBR1 SPTY2D1 DR1 DOT1L CPSF6 TM9SF2 AHR USP7 SEL1L GNAS PPP1CB PPP1R12A FBXW7 CALD1 SEPTIN9 WDR48 ARF4 ADAM10 ZNF512B ZFYVE26 ZBTB10 LCOR DMD CSNK2A1 ITCH RELN
